Paper: PMC2887079
Source: Rummagene, which extracts columns of genes from supplementary tables. Genes are given as human symbols even where the study used another organism, and not in the table's order.

Column: gm156.nxml--Locus
Caption: the single nucleotide polymorphism (SNP) with strongest association in each of the regions (Table **1**)  Results of 11 single nucleotide polymorphisms selected for the risk model in the combined analysis of QTSCD and QTGENRNF207NOS1APATP1B1SCN5APLN; C6orf204KCNH2KCNQ1LITAFNDRG4; CNOT1LIG3KCNJ2
Genes (9): ATP1B1 KCNH2 KCNJ2 KCNQ1 LIG3 LITAF NOS1AP RNF207 SCN5A
